Paper: PMC7435545 (part 2 of 2)
Source: Rummagene, which extracts columns of genes from supplementary tables. Genes are given as human symbols even where the study used another organism, and not in the table's order.

Column: MGG3-8-e1442-s006.xlsx-Sheet1-Cluster_2_-
Caption: to downstream GO and KEGG analysis (Complete ACE2 co‐expressed genes are documented in Table **S4**)  Table S4  Click here for additional data file
Genes (126): PLCXD2 MAP2K7 ATP5MG ATP5ME CDK2AP2 POLR2L UQCC5 OST4 MT2A COX8A RPL12 C11orf71 PPDPF FYTTD1 NFATC3 RPL41 RPS15 MT1E LETMD1 HMGN2 ZBED11 HSPB8 TMEM69 MAP7D3 S100A13 SDHA MCCC2 MZT2B COQ4 CARHSP1 PUS7L TMSB10 RPL23A FABP3 RPL21 PSMA2 APEX1 OXLD1 FXYD2 MTLN RPS28 RPS15A PREPL MRPS17 RPLP1 RPL36AL IFITM3 RPL31 FBXO7 RPLP2 COX17 SULT1A1 RPS10 EEF1D ABLIM3 RPS2 CXCL16 RPS8 COX7C METTL27 SCGB1D2 AIF1L MT1H RPS29 HOMER3 MT1F PARP9 UGT2B7 SKP1 NOB1 ZNF385B POLD4 ING2 NDUFB2 MRPS5 RPS26 RPL38 RALGAPA2 NDUFA13 PDCD5 PLAAT4 RPS4Y1 DHRS4 EIF3J RPL39 PCP4 RPL26 ATP5MJ NME1 ARFGEF2 ATP5F1E PTRHD1 IL32 DPCD RPL28 RPL19 UBA52 PNRC2 MACROD1 ZC3H15 UQCR11 RPS27 S100A1 CALML4 MIX23 FLYWCH2 S100A11 PRMT2 COX6C CA11 RCAN1 ASB13 NDUFB1 HNRNPLL RPL34 CAPG MT1G GSTP1 EIF3D COX6B1 OPN3 CMSS1 RPS17 RPS19 POLR1D GABARAP

Column: MGG3-8-e1442-s006.xlsx-Sheet1-Cluster_3
Caption: to downstream GO and KEGG analysis (Complete ACE2 co‐expressed genes are documented in Table **S4**)  Table S4  Click here for additional data file
Genes (903): NAGA GPD2 HEXB SLC5A12 TEKT2 RPL30 PMM2 AP1G1 FAH MUC3A STK17B MORC3 TUBA4A FAF1 NPAS3 BCAP31 ACVR1 SSR4 BRI3 CHPF SLC22A1 ATP6V0E2 TNFRSF11B CYB5A OPCML IQSEC1 FYB1 SLC22A7 ALDOB ACMSD IDNK VCF2 RCOR3 HAO2 RPS23 HLA-DRB1 ZNF350 MBD6 HELQ MMRN2 AGT HSP90AA1 MYO3A TNFRSF10C TEX51 HMGXB3 FOLR1 XBP1 SCGB1D2 SORD KLHL22 HSPE1 PDLIM2 MANBAL SNRPF SFXN1 BLOC1S5 ZP3 MREG MUC20 C15orf61 MORN1 SPP1 CHCHD3 NUDT8 CHRNA5 ZC3HC1 TRAPPC10 PHC3 YRDC E2F6 ZNF562 DCK SLC13A2 JUNB CTXN3 ATP1B3 GALM SLC52A3 ATP5MJ PMFBP1 PEBP1 CD226 ZBTB11 ABCA7 RABEPK H2AZ1 FUT3 FAM216A ZNF619 CMBL RAD1 CIMIP2B PIKFYVE PHACTR1 ITPRIPL1 DDIT4L TRIM55 C11orf24 FAM174B IGFBP2 EPHX1 CELF4 VWA8 CCN6 RHOT1 FYN TPGS2 SRP68 LAMB3 KLF3 ASAP3 SLC23A3 CACUL1 FBXO36 NUDT22 MORN4 CTSH SLC1A7 FMO5 EHBP1L1 NLE1 TDRD6 MAP2 TMEM223 FAM234A SLC6A19 IQGAP2 PLA2G4F TFG KRTAP5-10 DIO1 CAPN3 ALG5 RAB25 POT1 DNAJC25 L2HGDH SERPINA1 DDOST HYKK HRG DCXR PRADC1 GC DTD1 SLC39A5 PDIK1L ADIRF FRY PSCA GAL AKR1A1 GPATCH2 PAK2 EPHX2 UCN3 RWDD3 ZNF213 TMSB15B SLC5A1 UVSSA ECM1 ASPHD2 MTTP HIRA PITPNC1 TTC36 ESPN ZNF667 PYCR3 SCPEP1 ERN1 ATP1B1 ERGIC2 SLC16A9 SLC25A33 SPARCL1 CTPS1 GCFC2 AGXT WNT5A ABHD2 MRPL22 SAT1 MFHAS1 ACAT1 GLT1D1 LMAN2 LYSET NDFIP1 PDCD2 FES CIMIP2C TMEM176B SRRM3 NOTCH4 LRPAP1 KL TMEM71 JDP2 AKR7A2 LRRC41 SPMAP1 AGXT2 SLC37A4 OTUD3 TTBK1 NGLY1 FARP1 LY75 LCN12 ASB7 ARHGAP24 EDARADD TXN SEC14L2 RORB RPS27A COMT HADHA CYBA HOOK2 CAMK2N1 ZNF660 MMP28 WDR45 PLEKHH2 RSKR RELT LAMP2 TIMM8B MGST3 CYP4F2 HARBI1 MBTD1 LTB4R2 ANTKMT RPL6 STKLD1 KRTAP5-9 SGO2 S1PR4 PCDH15 MDP1 CUBN LSM8 ANPEP PLA2G7 SUSD3 ZNF761 ABCC3 ATP1A1 MTURN PDZK1IP1 SACK1G ZNF519 TMEM38B WDR36 PROZ SLC30A7 NUGGC KCNK10 SPTBN4 SHMT1 RYK BEST1 VSTM5 IFT56 CHI3L2 HROB AGMAT BHMT EIF2A IL6R TRIM41 AZGP1 ELOVL5 FIGNL2 CST3 HEBP2 TARBP2 NME7 PIK3AP1 BSG KANK3 NR2C1 CMTM7 MOB3B MRPL51 EDNRB RBP4 DNAAF8 CEP57 TNFRSF1B SLC35B1 SIN3A TM4SF5 GOLGA8N GLRX GPN3 UQCRFS1 SLC2A1 IER3IP1 AREG PNP DOCK9 RIPK4 ATP8B2 AP3B2 TMBIM6 SLC67A1 TULP4 AQP7 BAMBI NRCAM CENPU MINDY1 LRIG1 TEKT4 CHEK1 ELMO1 FOSL1 SIGIRR WDR17 PSAP TM9SF2 ACAA2 GLTPD2 SDHC CD36 UGT2A1 SLC9C1 HSPD1 MYDGF MRPS12 TCTN1 MRPS26 ERRFI1 CDCA7L MTHFD2 PTGER1 AGTRAP ZBTB16 RPAP1 PAQR7 PIWIL2 H2BC9 HSPA8 RPP25 TMED10 ALDOC GPHA2 FLT4 POP1 EBNA1BP2 HYI BLNK BDH1 RGN CLDN2 GBP5 GFER PLG AK5 MRPL10 SKA3 MACO1 TSPAN3 DPEP1 LRRN4CL ST6GALNAC3 INSR RAB36 KHK WRNIP1 EBF1 CRY2 ERGIC3 MYL9 RBP5 TMIGD1 TCN2 STEAP4 ASTE1 AJM1 NUMB FEZ1 CPQ BBOX1 SUV39H1 TM9SF1 RAB17 C16orf95 EPRS1 RIDA TTPAL ETFB CSF2RB CORIN COL1A1 RPS12 DMAP1 NT5C ZNF420 ASCL2 GRHPR CP BTG2 PLD3 EGR2 CPSF4 DDC LAIR1 TMEM59 PGRMC1 ABI3BP CFAP61 GCDH ARSD MLX GTF3A ASF1B FAHD1 SND1 HECTD4 TFE3 ABHD14A CENPS DNAJC1 CYP17A1 EGFL7 PIGP RGS6 TUBGCP2 CCSER1 RNF5 FAM43A SLC6A9 ENTREP2 QDPR SPEF2 TMC5 TTC33 TEAD3 ZNF260 MRPL32 GLYAT SMIM10L2B ACO1 CFAP44 TGM1 BZW2 SEC16B GSTZ1 KDELR2 SELENOH FN3K PTTG1IP MGAM ANAPC13 CLDN3 SLC35E1 TMEM143 FUCA1 HDAC6 PDE8A SDC1 INSC CLCN5 CHMP2A UBE4B GUCA2B SYT13 HSD17B2 ACTN2 RGS14 RAI1 KCNB1 ZNF689 PTN ZMYND8 MORN5 IDO2 DPY30 STOML1 SLC10A5 CACNG8 TCEA3 ZNF671 IGFBP4 PON3 PINX1 H2AZ2 BORCS7 BHMT2 GAREM2 SDF2L1 VCPKMT CD320 CLTRN WTIP HSD17B7 DHDH ANKS1B ALDH6A1 CES2 GPR35 FAM194C CYB5R3 COPRS NAT8 SLC25A4 ZFYVE16 SMTN ZNF506 FAM174A ITGB1BP2 ZNF616 SERPINF2 SLC5A8 INO80 ZNF318 C20orf204 PCOLCE OAF AEN KDELR3 ANK1 USP51 GAL3ST1 GXYLT1 ZNF614 FOXN2 FLRT3 SELENOW THSD4 KALRN BRINP3 GPAA1 SLC44A2 CLEC7A MFSD6 ARHGEF35 SERPINF1 SMIM24 CABP4 H2AC18 DFFB PARD6A MEIOB CHSY1 CLDND2 SLC22A2 ATP13A1 PRDX4 SPINT2 TGFB3 RNF152 HACD4 ZNF804B RGS17 CCDC200 PCK1 ALPL TIPIN GLS2 UBXN2A EVI2B ZNF76 CPED1 PCYT2 GLYATL1 GNPDA1 TIMP3 RPS6 GYPA ZNF114 RBM14 GRPEL1 POU2AF3 ZDHHC9 SLC7A13 ATP6V1D TBPL2 UMAD1 SUSD2 AKR7A3 COLEC12 CCDC121 ENOSF1 SLC27A2 CHPT1 CD37 CNRIP1 DNAJC9 PHYH FRMD1 GNG3 FMNL3 UBA7 PRSS8 SLC51A MTDH SLC6A13 PROC PTP4A3 PPP1R27 SF3B6 GDPD3 ZMAT2 GRINA GPD1 CEBPZ GRB7 APOE ZNF787 MTIF3 DDX41 PDIA3 COLEC11 NLGN1 POU2F1 DNAH10 DNAL4 KRT24 PPP1R14C SLC9A4 PRPH2 DHRS7B GADD45A CELF3 CYP4A11 C2orf42 MXRA7 DEPDC1 ASRGL1 HIBCH TMEM125 IDH3G CDON IDO1 EVA1A DNAAF5 TGOLN2 HECTD1 KSR1 TRAP1 ETHE1 CHST10 CACNA2D2 VDAC3 GRTP1 DHRS4L2 PSMA4 ASPDH VPS51 SPCS1 RPS3A ARFGEF3 FBP1 TREH PGAP3 CLDN10 CEP135 RGPD5 TNNI3K RARS2 EAF1 FTL SMC1A TRIM11 RDH10 GABRA2 DPF3 SBDS KCNAB2 FREM1 SHISA4 OSTC PLAT RPL7 IGSF3 FOS PLCH2 SELENBP1 ECI2 GALNT14 IGF1 ENDOG UNC93A DNAI7 UQCRC2 HPD TMEM156 ASIC1 LIG4 CYP27A1 HAMP STRN LZTFL1 OGDH TAF1B TEX14 ZFYVE21 SOWAHB ITPRID2 RPL14 PPFIA3 MPC1 HAGH RANBP17 PLA1A TMED6 GGACT COBL ERO1B NDUFB8 BTRC LGR6 MPV17L RHOU GET1 ATRAID ABHD14A-ACY1 LEKR1 MRPL34 REPS1 TNR MST1 GYG2 ARK2C DPPA2 MRPL36 CLDN7 NAT9 ACY3 H3-5 ZNHIT1 TWNK TST TMEM191C ELMOD1 MYOCOS SNX15 ITGAE HEY1 DNAJC4 DNAJC18 HOMER2 TRIM37 HSDL2 NFS1 RETREG3 PERP EYA2 CCNDBP1 AGBL3 MTNR1A NLRC3 ZFP36L2 DEMA1 RENBP GMPR2 IHH UPP2 CERCAM GGH CRYBB2 GLB1L CD82 PRR13 PARP3 KLHL27 MYH8 DCAF13 RORC CXCL14 KLHL23 HYAL1 PDK2 ANKRD65 CDCP1 NID2 ASPH ERI1 CYP4A22 SLC6A18 RAC3 MSANTD1 SPRY2 CHRNA4 MYG1 EPPK1 TSC22D3 NUP155 APOM GPAM EDA CDHR5 LRRC4C SCAMP2 SELENOP CRYL1 SYNE2 MYO1E FADS2 SNRNP35 SACK1D MIOX MAOA NOP56 ADAT1 TMEM205 UGT2A3 BTG1 SLC5A10 NOTCH2 TACC2 PSD3 SPAAR GOLGA4 TERF2IP DNLZ PSMA2 CNDP2 ALKBH7 INTS9 AIG1 CTSL SYNRG WDR18 SLC39A8 SCRN2 SLC35B4 TSPAN7 USF3 GPT GSTA5 GFPT2 TTC7A CALM1 ALDH2 ZBTB3 NCOA3 EGF GCAT MCF2L EDDM13 LGR4 CYSTM1 GCHFR ZNF445 SPRY4 SUGCT TOGARAM1 CFAP99 KDM7A PLXDC1 RAB11FIP4 ATP5PO RPS14 SIRAL2 ZNF462 SARDH COX7A1 NACA2 TIMELESS BLTP2 HSPA12A PCDH9 ARSF FASN DNAAF9 GMPR ITIH4 RABL2A NENF MAPK8IP2 FAM149A TFEC DNTTIP1 VASN SLC6A12 BGN SENP3 GREM1 TRIP11 CES1 TTC38 RDX GALNT11 EFHB RNFT1 BPHL TMEM176A GSTA2 ALG6 RTN4 NQO2 RAB11FIP3 ITM2B MSRB1

Column: MGG3-8-e1442-s006.xlsx-Sheet1-Cluster_3_-
Caption: to downstream GO and KEGG analysis (Complete ACE2 co‐expressed genes are documented in Table **S4**)  Table S4  Click here for additional data file
Genes (180): THOC5 ABHD11 NTN4 MT1E UPF1 KIFC3 SNX6 TBCB DDX3Y MCTS1 FAM20A MT-ATP6 CLDN4 DCAF7 FAM199X NKAIN4 CDC42BPB MBD4 PPDPF SAMD4B MYL6 HAVCR2 IRF1 ITGAV ATP6V1C1 PSMA3 STAT1 VPS35 NMT2 GSTP1 GLI4 MT-ND3 PSMD13 TMSB10 IFITM3 MAGED2 OTUD4 RNPC3 RPS6KA5 RRAS SERTAD2 CAVIN3 RDH11 RHEB PARP4 CHMP4A CDC34 ROMO1 RAB6A GTF2B STOX2 THBS1 CC2D1A APOL2 MIEN1 EXOSC7 EMP3 ARHGAP35 DNAJC10 FSTL3 ZNF717 SLC7A7 ANKRD49 HMOX1 POLR2L ZCRB1 SLC25A20 MALT1 ZNF622 EFCAB13 RPL17 LPAR6 MBNL1 RPL39 HCFC1R1 GRB14 KMT5B ERGIC1 TUBA1A PRR15 TAX1BP3 NPL PLAAT4 MAP3K21 PTAR1 IL32 OTUD7B C3 LYSMD3 TARS3 EPS15 AMFR C2orf68 ZFTA YPEL3 POLR2J3 CARHSP1 TTLL7 DGKH TBC1D8B DAAM1 QSER1 RAD21 RAB10 TAGLN2 PRDX5 CSTB ASNSD1 DTNBP1 ACTN1 COX18 PPIL3 GOLGA2 TCEA2 UBR4 CSKMT LRRFIP1 TRAPPC1 DARS1 POLM YWHAQ SOD2 BNC2 EIF4A3 PPP1R14B CNTNAP3B SULF2 CITED4 EXD2 WFDC2 CCNYL1 PRRT2 CDK17 GDI1 ACTG1 NIPSNAP2 SEC11A IFIT2 POLE4 KMT5A RPS4Y1 ZNF83 NME1 AMOTL2 S100A1 WDR83 SOX4 IGFBP7 ZFP36L1 CCDC82 GPAT4 RPS10 PAFAH1B3 RELB SYNGR2 MPG MVP BECN1 ZC3H14 VIM PTPN1 PSMD12 STK16 TBX2 CGNL1 RABIF CUL2 RLIM MIF MT-CO1 AAGAB PISD MT-ND4 MIB1 TXNIP SRP19 BNIP2 MT-ND5 BCL7A ANXA4

Column: MGG3-8-e1442-s006.xlsx-Sheet1-Cluster_4
Caption: to downstream GO and KEGG analysis (Complete ACE2 co‐expressed genes are documented in Table **S4**)  Table S4  Click here for additional data file
Genes (1044): DST CBX1 FARP2 ZNF230 STXBP3 RNF123 DAG1 EPDR1 CCDC93 ASAH1 HDHD3 SAXO6 SAMD5 MISP3 AFTPH ABCC1 TGFBR3 CHAF1A JOSD1 CLNK PLOD2 PLBD2 RASSF3 KLHL27 DDC KIR2DL3 PAOX SHMT1 ATP11A ZNF211 CDK19 NTRK2 UGT2A1 GMPS SKIC2 SH3BGRL2 STRIP2 NOSTRIN UGCG ZNF257 SUCO AP1S1 CCL2 PC DACH1 LAMB2 NPHS1 QTGAL IRF2BP2 MYO5B SIRT7 ATP5MK ID1 TERF2IP ZBTB25 ACBD3 RABGGTB LAMTOR3 TANGO2 SLC22A6 F11R SAMD11 DLG3 COL4A3 RBM7 PRKCE COLEC11 CUX1 KBTBD3 COXFA4L3 TMLHE IL17RA SBDS PCK1 SLC16A9 PLPBP ENDOG ACAT1 PAPPA MAL2 MOB1B SLC9D1 USP25 TMEM191B ASCL2 MPDU1 NDUFS4 SOD1 USP13 SH2B1 SPATA24 ZDBF2 CDK4 CASP6 EMC6 ATP5MF ARID5B KIF1B PAIP2B FOXC1 WDR47 LRPAP1 ZNF135 DIAPH2 TUBB2A PRDX2 AGMO SCRN2 SCOC CHI3L1 RHPN1 ENPEP RERG DVL3 CHP1 COTL1 C12orf42 NDUFB8 TMEM127 CNN3 CCDC15 AMN ECH1 GEMIN2 RAB5B SBSPON CTDSP1 CIBAR1 SLAMF6 SLC6A13 CLIC4 VTI1B ZFPL1 UQCRC1 TMEM98 FN3K PDAP1 SPSB2 CA2 LEPROT KCNJ15 DEFB1 LIMCH1 SUPV3L1 LRP11 DNAJB6 TTC23 FAM114A2 PLEKHJ1 GPR132 FAM76B SLC25A45 PSMA7 RNF5 PROS1 THBS1 HIRA RAB21 ARHGAP25 SPRY2 CFAP20 PRR5 SLC22A2 DNAJC19 CSTF2 G3BP1 SMAD7 GLB1 SYNJ2BP EGLN1 COX7A2L KLHL29 MGAM HTRA1 NAT8 PMS2 NPIPB2 ATRX TM4SF1 AMOT ZNF776 RHOC ZNG1B OVOL1 MYRIP UTP14C ENPP7 CTC1 EEF1E1 ZZEF1 MBOAT2 STS SRGAP1 TRIM5 CRIPT TTLL7 CCR6 PRXL2A NFASC YES1 SUMF1 TPPP3 HINT2 PIERCE1 CFAP221 WT1 BAMBI C1QTNF12 ZCCHC4 MBNL2 SMARCD1 UBR2 ELOC RBFOX2 BCLAF3 EIF4EBP2 NENF R3HCC1 CEP250 SS18 UGT3A1 MT1G UBE2D1 ZNF385A ARL1 ALB ZNF443 TANC1 CHCHD10 MLH1 XAB2 MPP7 DOCK7 MAP2K7 NDUFS6 ZBTB38 FBXL5 SPRYD4 TCEAL9 CES2 NR2C2 CISD2 NUDT15 SRGAP2C RHBDF1 G6PC3 JAK2 SP4 GPATCH4 POLR3H SPAG16 TMEM201 DLG5 PNMA1 IFI27L2 CRYZ ZNF615 MIDN FHOD3 CXCL12 DRC8 RPE COG5 SELENON EIF2AK2 SLC47A2 CTTNBP2NL LAMP2 PNRC2 MRPL4 NUFIP2 MFAP3L EBLN2 AMOTL1 TOR1B TRIP6 PALM MTX1 PLA2R1 ARHGEF26 APOD PTPN23 CYS1 BCAM PDZK1IP1 FARS2 KAT2B FAM20C SLAMF8 ITM2B CREM TYRO3 UVSSA PARD3B DDX31 SPTY2D1 FARP1 SORT1 UBTD2 HNRNPA0 RMP64 IZUMO4 GDPD3 NGEF CD2AP BLTP1 IGFBP2 BOK OVGP1 UXS1 R3HCC1L BDH2 DNAJC25 MMUT ARPC1A PAFAH1B3 MRPL21 ZNF516 RRAD OSCAR IRAK1BP1 CDK16 CUBN DDX21 ZNF827 TSPAN15 ADSS1 IGFBP7 MPC1 MBD3 MAPK8 CC2D2A HPF1 MT1E PCP4 OLA1 PRDX6 DNAJB4 PTGR1 SLC25A12 ZNF423 NDRG2 FNBP1L MRPL50 SCRN1 CST3 SQSTM1 ENOPH1 KAT8 SLC30A4 HSDL2 GSPT2 SOST ZNF581 USP12 FBXO45 IFIT1 KIF12 ANXA11 CYSTM1 MGRN1 TIMD4 MRFAP1 SCAPER RBP1 GCSH ERP29 VEGFA FXYD2 CXCL14 HSPB8 PARK7 PUSL1 BAIAP2L1 SLC3A2 DHX29 WNK2 ALDH7A1 HAAO KLHDC10 KLHL2 UBR5 SLC35C1 GULP1 ZNF618 SLCO4C1 PPP1R14C MGST3 RAB3IL1 TSPAN1 SPIN1 RNPEP CDC5L TRIM2 CHMP1B MYL9 TIMM29 MORN2 ZC4H2 SUCLG1 PON2 SDHC APP MKKS MLLT6 LAMA5 JUP BASP1 GUCY1B1 SLC6A8 TBCB SCYL1 MGAT1 ERAP2 GCLC COX7C NOTCH2 GPHN SPTLC1 CAMK2N1 MRAS AZGP1 THOC5 SAP18 CFAP97 ZDHHC6 DHDH NRM CHD3 UGT2B7 VPS29 CCNG1 DNAAF9 MRPL12 GABARAPL2 SPACA6 TLCD1 TECR PIR TSPYL4 ARMCX3 MSANTD4 OXNAD1 PRKAR2A MDH1 LPCAT3 SNAPC4 SLC25A10 DCN METTL5 C19orf33 CREB3L2 CDC42EP3 TULP4 BICC1 TRANK1 NSG1 MATCAP2 GPRIN2 SERPING1 KPNA5 ATP6V0E1 CYB5A NFX1 TSPAN3 AKR7A3 ATPAF1 FBLN5 MAFG SH3YL1 SOD2 CUL5 TPM1 SETBP1 SLC5A12 SMPDL3A HSBP1 COL6A1 MKNK2 DUSP15 CHIC2 CPEB4 ZNF544 VKORC1 IL13RA1 MT2A SPRED1 PARVA PTDSS1 CFAP46 BLVRA ZNF846 PSAT1 WASL NHERF2 GBA1 TOX2 ERBB2 WDR18 CRYAB UNC93B1 TXN PSMD1 DSEL UCHL3 BNIP3 ENPP6 TAPBPL ALG13 CCDC47 RIPOR1 TRAM1L1 PRAG1 HOXA9 LGR4 LOXL1 CYP2B6 PPP2R5A ADAR DNAJC15 LRRC19 FUZ DENND1A EBF1 GOLPH3L OTUD7B CAMK4 GTF2E1 CAPN5 HOXA10 JAKMIP2 FRMD3 CHKA CHST14 GBA2 THSD7A SPATS2L RNF212B SHOC2 EPCAM PCSK1N NUP62 DAB2 NPEPL1 DEDD2 ITSN1 SLC33A2 PODXL AGPAT4 RASGEF1A NUDT4 BRI3 MRPL48 ZNF136 TRAK1 VGLL4 FCGR2A EPCIP ABCD1 PSD4 MYLK GIPC2 ACSL4 CHCHD2 PRR5L MTR ETV3 SDC2 FNDC3B ENOX2 LUC7L CAB39L IDNK ATP2B1 TMEM192 ALDH8A1 EMILIN1 GPD1 ZNF880 G0S2 GSTO1 AGT SLC27A1 SPOCK1 ZNF286A ACOT13 ADM ZNF432 CCDC34 TMEM208 PRRG1 STK24 KCNJ3 MED31 BTN3A1 FAM151A CHCHD1 QRSL1 GPSM1 GOLM1 KLHL4 P4HA2 CPNE8 ZBTB24 SLC49A4 RPGRIP1L FXN AFF1 NPL SLC39A13 CHN1 SLC13A3 MYO1E STX2 PPFIBP1 SEMA6B SLC31A2 SESN3 XPO6 MDC1 BHMT2 UBE3A TJP1 NCKAP5 ATP5ME NPM2 ANKH SPTBN4 PRDX3 PRAP1 GPN3 LAD1 NIPAL2 CRY2 TSPAN6 UROS SPART PRRC1 PCED1B RPS27L EEF1AKMT2 FBXL17 NUPR1 UACA DDX59 MME STRADB ATP1B1 TKT INSR PPIL4 ST6GALNAC3 SH3BGR MLLT10 ERI2 GPX4 PPAN NSUN6 GTF3C2 DYNLT1 DNALI1 ITGAM MOB1A HIGD1A TMEM205 GPR108 RCC2 CRLS1 ENOSF1 ZNF200 MOSPD2 KLHL42 CPVL HES1 ZFTRAF1 ALDH9A1 MAFB YWHAQ NDUFB5 ZNF250 CCBE1 PURA STEEP1 SLC4A2 ADNP2 ARID3A ABHD8 NUP88 NAPB PIN4 DDX39B MVD TWSG1 NQO2 CLIP3 ALG11 GNG7 NDUFAF3 TMEM141 B4GAT1 SGCB FAT1 DCXR BEST1 B9D1 NR3C2 IFT22 VWA8 ZHX2 ORC3 CEP20 C9orf72 PHYHIPL FECH PM20D2 EFNB1 ZC3H7A MAPK8IP1 SFT2D2 TTLL12 DMAC1 BKGD SPOCK2 KIAA1191 DAGLB SORBS2 SMARCA1 BAIAP2 GLIS2 CDC42EP2 PGRMC2 PRKAA2 NDUFC1 BCLAF1 KIAA0753 S100A1 TMEM256 PCBP2 GAB1 TAF6 FGB MT1X SETD9 POLR2K MAOB SPCS2 VRK1 DPYSL2 PKIG TANGO6 TAFA1 KIAA1143 SECISBP2L EXOC3L4 SNX15 MIEF1 ITGA6 SOBP GLTP DECR2 DHX34 MBIP GTF2H3 TRAPPC14 FAM149A FOLR1 IL17RC ERLEC1 REM2 NFIC RIDA SOS1 DIP2B STMP1 KCNK5 DDT RBPMS IFT80 ZMAT3 ITGAV GIT1 CRHBP SPINT2 TAOK3 ZFAND5 NCOA4 SPP1 TSLIG3A LGALS2 TCTN1 SLC22A11 ADH5 RBP4 HNRNPC FBP1 CLDN2 SELENOP RNF115 VWA1 NPM3 UNC50 WSB2 DHDDS ZNF451 DEDD PPP6R3 HHLA2 SAP130 BCAR3 CPSF7 PRMT5 GAK MYPOP PGAP1 ALDOB MAGI2 SLC5A2 PRDX5 NEBL ILF2 HOGA1 CMBL NDUFB1 GAS1 APOE DEPDC5 SUZ12 METTL26 PCM1 TENT5C MTCH2 MGMT SOX4 IFITM3 SWAP70 ZNF678 UBXN4 HOXA7 GLOD4 CEP70 CYP17A1 GFM2 OSGIN1 MRPL44 KYNU PAWR C5orf24 RRAGB CLTRN DEPP1 PSMB3 PLD6 SLC35E2B PTPRD EML1 NOP16 REG1A IMMP2L TRAPPC5 SAR1B GLYATL1 CDKN1C AQP1 HSDL1 FAHD2A SUN2 PPHLN1 VASN TFEB AKAP10 MCCC1 ZNF148 AIMP1 PDZK1 ATAD5 PPP1R12C DBP ZNF594 NCOA6 IL6ST YIPF6 GPNMB ATP10D PNRC1 SVIL GATD1 TP53RK BST2 TRMT11 DUSP23 YARS2 C1orf115 ZNF582 ABCC3 ZNF644 IL10RA TRAPPC2B PIK3R1 MGAT2 PPP1R15B CDC42BPB MAP1B COX6B1 MRPS10 MAPK1IP1L ST7L BGN MST1 BMP7 NUDT16 LIN7C CEBPD AOX1 ACSS3 STON1 PDIA4 SP2 MPZL2 PLGRKT RFK SNAI3 MORF4L1 FMC1 ARL16 GMCL1 NEDD4L C1S METRN ADI1 GOLIM4 KCTD2 RAPGEF6 SEMA3B MRPL27 XPNPEP2 SMIM14 PLPP3 RNF135 SLC23A2 MAPK6 GMDS PHLDB3 TPMT OAS3 FAAH HLF ANXA9 SYT15 IFT54 H4C11 ARL8A CYB5D2 APOM PSMA3 RLIM ZNF473 PROSER1 FAM219B SNRPD3 ACAA2 LILRB1 FTL PPP1R16A CDC26 GPC4 CCDC71L DNAJC8 BSPRY PLCE1 CHCHD6 TIMM21 ROCK2 COX5B NOD1 SRGAP2B SCARB2 EPHX1 USP43 BBOX1 MT1F ACTR8 RCAN1 CXADR CRK PRPF4 L3HYPDH GSTA1 STAG1 NCOA7 CHCHD5 HOMER3 SLC26A6 EPB41L1 ADGRA3 MTTP ISG20L2 HYOU1 ALG1 UBE2H TPI1 AGPAT3 CSNK1G3 IQSEC2 TNNC1 UBAP2L HACL2 PAM PHLDB2 TCEANC CA10 TMEM176A VCL TAC1 NCOA5 MFSD2A DEPDC7 FEZ2 COA3 CRYL1 ATP5PB MS4A1 CDK2AP1 KRT18 GNPTG PFDN2 SLC13A1 EPS8L2 PHC3 LTBP3 MESP1 VAMP8 SLC16A4 OCIAD2 GPX3 RARRES2 CDK2AP2 ABHD13 ARFRP1 ZNF280D SLC20A2 FBXO8 CACUL1 TMEM150C PLTP

Column: MGG3-8-e1442-s006.xlsx-Sheet1-Cluster_4_-
Caption: to downstream GO and KEGG analysis (Complete ACE2 co‐expressed genes are documented in Table **S4**)  Table S4  Click here for additional data file
Genes (11): TMSB4X RPL18 HLA-B RPL4 EVL RPL41 HLA-A ARHGDIB RPS3 EIF1 B2M

Column: MGG3-8-e1442-s005.docx-0-Gene
Caption: each cluster (Table S2) and canonical marker genes provided by Liao et al. (Table **S3**)  Table S3  Click here for additional data file
Genes (25): UMOD CD3D KRT8 SLC34A1 TMEM213 CD24 GPX3 CD14 ATP6V0D2 CLDN8 ATP6V1G3 CD3E AQP2 VCAM1 IL7R CD79B CD79A GNLY SLC22A7 NKG7 DCXR DEFB1 KRT18 SLC22A8 SLC13A3

Column: MGG3-8-e1442.nxml--Cluster_1
Caption: <0.05. Top 200 positive and negative co‐expressed genes (top 50 is listed in Table **1**)  Positive and negative co‐expression gene of ACE2EIF1HLA‐BB2MRPL18ARHGDIBRPL4TMSB4XRPS3RPL41HLA‐AEVLTRBC2
Genes (46): SLC6A19 TMED10 MAGEE1 SPP1 STARD9 CDHR2 HSP90B1 GGH FAM151A SLC3A2 DPEP1 NAT8 SLC22A6 APOE TMEM59 CLDN2 TPT1 GADD45A FN3K FOLR1 AMN CD63 CYBA SARAF PSAP AQP1 AZGP1 SLC13A3 TMBIM6 ATP1A1 PLXNA3 NACA2 C18orf54 SLC27A2 SPINT2 CLTRN RTN4 SERPINI1 SLC3A1 GOLGA8A AUP1 SMIM24 APOM ITM2B SLC22A2 CUBN

Column: MGG3-8-e1442.nxml--Cluster
Caption: <0.05. Top 200 positive and negative co‐expressed genes (top 50 is listed in Table **1**)  Positive and negative co‐expression gene of ACE2EIF1HLA‐BB2MRPL18ARHGDIBRPL4TMSB4XRPS3RPL41HLA‐AEVLTRBC2
Genes (49): RPL36A NDUFA1 SVIP S100A11 RGS14 ATP5MJ UQCR11 RPL37A TOMM5 WFDC2 FXYD2 RPL21 SYF2 RPS27 OXT NDUFA13 S100A1 RPL17 RPS8 MT1G PLAAT4 MIF DCDC2 NIPSNAP2 ATP5ME PSME1 DAB2 NDUFA3 HSPA1B RPS4Y1 RPL39 MT1E ATP5MF PCP4 MICOS10 RPL26 OST4 POLR2L RPL41 UQCRQ RPL31 MT1H RPS29 FABP3 DYNC1I2 S100A10 RPS26 COX7C RPL12

Column: MGG3-8-e1442.nxml--Cluster_2
Caption: <0.05. Top 200 positive and negative co‐expressed genes (top 50 is listed in Table **1**)  Positive and negative co‐expression gene of ACE2EIF1HLA‐BB2MRPL18ARHGDIBRPL4TMSB4XRPS3RPL41HLA‐AEVLTRBC2
Genes (48): PPDPF MTLN RPL23A ATP5F1E COX7C RPS15A RPL41 MT2A CAPG ATP5ME SULT1A1 RPL12 FXYD2 PSMA2 RPL19 UBA52 MACROD1 RPS28 RPS26 NME1 MT1F RPS4Y1 NDUFB1 IL32 MT1G MT1E SKP1 RPLP2 S100A1 POLR2L APEX1 TMSB10 RPS2 RPL39 RPL26 EIF3J RPL31 PCP4 RPL21 RPS29 RPS19 MIX23 NOB1 RPS27 MT1H IFITM3 PDCD5 UQCR11

Column: MGG3-8-e1442.nxml--Cluster_3
Caption: <0.05. Top 200 positive and negative co‐expressed genes (top 50 is listed in Table **1**)  Positive and negative co‐expression gene of ACE2EIF1HLA‐BB2MRPL18ARHGDIBRPL4TMSB4XRPS3RPL41HLA‐AEVLTRBC2
Genes (45): BNIP2 RDH11 SOX4 PSMD12 KIFC3 ARHGAP35 POLR2J3 EPS15 MYL6 PAFAH1B3 NKAIN4 WDR83 MT1E MBNL1 CITED4 RABIF LRRFIP1 ANXA4 EXOSC7 THBS1 ACTG1 PTPN1 MBD4 CHMP4A ITGAV SNX6 ABHD11 TMSB10 TAX1BP3 POLR2L WFDC2 YPEL3 IFITM3 GSTP1 GPAT4 EIF4A3 C3 PPP1R14B RNPC3 BNC2 GOLGA2 RAB6A CGNL1 VPS35 MIEN1

Column: MGG3-8-e1442.nxml--Cluster_4
Caption: <0.05. Top 200 positive and negative co‐expressed genes (top 50 is listed in Table **1**)  Positive and negative co‐expression gene of ACE2EIF1HLA‐BB2MRPL18ARHGDIBRPL4TMSB4XRPS3RPL41HLA‐AEVLTRBC2
Genes (9): TMSB4X RPL4 B2M EIF1 RPL41 RPS3 ARHGDIB EVL RPL18
